Gene lists read by software from the paper's tables and supplementary files (Rummagene). Names were converted to human gene symbols, whatever the organism studied; row order is not kept.

Genes (10): LMBRD1 OBI1 TAS2R46 SF3B1 TRPM7 ARHGAP32 TTN NLGN4X WDR3 KIT
Column: supp_mdw278_mdw278supp_table1.docx-0-Target_gene
Caption: Supplementary Data

Paper: PMC5035787
